Paper: PMC12682672
Gene lists read by software from the paper's tables and supplementary files (Rummagene). Names were converted to human gene symbols, whatever the organism studied; row order is not kept.

Column: fonc-15-1680308.nxml-Table_1-Gene
Genes (14): APC, ATM, B2M, BLM, CREBBP, DICER1, ERBB2, FBXW7, KDR, PIK3CA, PTCH1, PTEN, SDHA, TP53
